Source: Rummagene, which extracts columns of genes from supplementary tables. Genes are given as human symbols even where the study used another organism, and not in the table's order.

Genes (38): ACADM ADSL AFG2A ARX ATP1A3 CPLANE1 CUL4B DDX3X DLL1 EEF1A2 ERCC5 FOXP1 GRIA3 GRIN2A H3-3A HUWE1 IDS LRP2 MECP2 MMACHC NIPBL PDE10A PLXNA3 PRKN PTEN RAD51 RUSC2 RYR1 SATB2 SETBP1 SMARCA2 SPAST SPTAN1 TBL1XR1 TBR1 TBX2 TRMT1 WDR45
Column: 41390_2025_4085_MOESM1_ESM.xlsx-Sheet1-Unnamed_2

Paper: PMC12602308
